Paper: PMC10719266
Source: Rummagene, which extracts columns of genes from supplementary tables. Genes are given as human symbols even where the study used another organism, and not in the table's order.

Column: 41419_2023_6355_MOESM5_ESM.xlsx-Table_S4_Mass_Spectrometry_Data-To; 41419_2023_6355_MOESM5_ESM.xlsx-Table_S4_Mass_Spectrometry_Data-To_1
Caption: databases. The mass spectrometry data of the FOXD1-interacting proteins are provided in Supplementary Table **4**  Supplementary Table 4_The Mass Spectrometry Data
Genes (152): ACTB ACTC1 ACTN4 ALB AMIGO2 AMOT ANXA2 ARG1 ATP5F1B BLMH CAPZA1 CASP14 CDSN CEP55 CHD1L CLCN6 CORO1C CP CSNK2A2 CSTA CTSD CTTN DCD DDOST DDX1 DDX17 DDX3X DSC1 DSC3 DSG1 DSP E2F4 EEF1A1 EEF1A2 EIF4A3 EIF4B EMD EWSR1 FLG2 FOXD1 FOXD3 FOXO6 GAPDH GGCT GSDMA H1-3 H2BC1 H3C1 HACD3 HNRNPA1 HNRNPA2B1 HNRNPC HNRNPD HNRNPF HNRNPH1 HNRNPH3 HNRNPK HNRNPU HNRNPUL1 HP HSP90AB1 HSPA1B HSPA5 ILF2 ILF3 JUP KIF27 KPLCE KPNA1 KPRP KRT1 KRT10 KRT14 KRT16 KRT17 KRT18 KRT2 KRT24 KRT37 KRT5 KRT6A KRT6B KRT71 KRT77 KRT78 KRT80 KRT85 KRT9 LHB LIG3 LORICRIN LRRC59 LTF LYZ MACROH2A1 MATR3 MYH10 MYH14 MYH9 NUCLEOLIN PARP1 PARP2 PIP PKP1 PLEKHM3 POTEJ PPP2R2A PRC1 PRDX2 PRKDC PTPN23 RBM14 RPL3 RPL4 RPL5 RPL6 RPLP0 RPS27A S100A14 S100A7 S100A8 S100A9 SARS2 SEMG2 SERPINB12 SERPINB3 SFPQ SLC9A2 SPRR2G SRRM2 SSRP1 STK38 SUPT16H TAF15 TAOK3 TEX13D TGM1 TGM3 TMPO TOP1 TOP2B TPM1 TPM4 TRIM21 TUBA1B TUBB4B TXN VIM XRCC5 XRCC6 ZBTB9 ZNF25
